Paper: PMC4278584
Source: Rummagene, which extracts columns of genes from supplementary tables. Genes are given as human symbols even where the study used another organism, and not in the table's order.

Column: v1.xml-Table_5-Unnamed_0
Genes (5): AR, CTNNB1, MT-CO2, PAEP, TGFBR1
